Gene lists read by software from the paper's tables and supplementary files (Rummagene). Names were converted to human gene symbols, whatever the organism studied; row order is not kept.

Genes (9): IL3, IL17A, IL13, IL9, IL4, IL5, IL2, CALCA, CCL5
Column: DataSheet_1.docx-0-pg_ml
Caption: the serum levels of multiple cytokines, including IL-6 ( Figure 1 ), IL-1α ( **Supplemental Figure 1A**)  Click here for additional data file

Paper: PMC10266349
